Paper: PMC8951240
Source: Rummagene, which extracts columns of genes from supplementary tables. Genes are given as human symbols even where the study used another organism, and not in the table's order.

Column: ijms-23-03161.nxml--Unnamed_1
Caption: SVS (excluding ICA1L) and lobar ICH, and two proteins with non-lobar ICH (excluding ICA1L) (**Table 3**)  PWAS results for the open criteria. The results for the discovery and replication of PWAS associations for proteins with a nominal p-value in the discovery (open criteria)ProteinSPATA20ALDH2EXOC6OSBPL11ICA1LNRBF2DLGAP2MADDMRVI1
Genes (9): OSBPL11, SPATA20, ICA1L, IRAG1, NRBF2, MADD, DLGAP2, ALDH2, EXOC6
